Paper: PMC8405821
Gene lists read by software from the paper's tables and supplementary files (Rummagene). Names were converted to human gene symbols, whatever the organism studied; row order is not kept.

Column: 41598_2021_Article_96647.nxml--Gene
Caption: Total RNA from cells was extracted using the Fastagen**2**  Primer sequences employed in this studyAEG-1GAPDHTNF-αIFN-γCD206CD163IL-6IL-10TGF-β1CCL2
Genes (7): CD163, GAPDH, IL10, CCL2, MTDH, MRC1, IL6
